Paper: PMC12819863
Source: Rummagene, which extracts columns of genes from supplementary tables. Genes are given as human symbols even where the study used another organism, and not in the table's order.

Column: v2.xml-Table_1-Encoding_Gene
Genes (121): ADAMTS15, ADAMTSL5, AGER, AGR3, AHNAK, AMPD3, ARG1, BAG3, BLVRB, C9orf40, CA5A, CCL7, CCN2, CCN3, CD248, CD300LG, CD55, CD5L, CDHR1, CDON, CELSR2, CFB, CFD, CFH, CHGB, CKB, CLEC3B, CLMP, CNTN3, COL15A1, COL4A1, COL6A3, COLEC12, COMP, CPM, CST6, CTHRC1, CYTL1, ECI2, EDIL3, ENO3, F11, FABP4, FGF5, FGL1, FSTL3, FURIN, GAL, GFRAL, GH1, GHRL, GPD1, GSN, HAGH, HBQ1, HS6ST2, HSPB1, HSPB6, HSPG2, IGFBP1, IGFBP2, IGSF3, IGSF8, IL1R1, IL1RN, INSR, ITGAV, LEP, LGALS4, LGALS9, LPL, LSP1, MEP1B, MIA, MMP12, NCAN, NECTIN2, NPTXR, NTRK2, OBP2B, OCLN, PALM, PDZD2, PLIN1, PMVK, PODXL2, PRDX5, PRKAR1A, PRRT3, PSTPIP2, RBM17, RGS10, RTN4R, S100A11, SCARA5, SCG3, SCGB3A1, SCGB3A2, SEMA3F, SEZ6L, SLC27A4, SLITRK2, SLK, SLURP1, SMPDL3A, SNCG, SORBS1, SPRR3, SRPX, SSC4D, TCL1A, TCN2, TGFBR2, THBS4, THY1, TIMP1, TNFRSF17, TNFRSF1B, TNFRSF8, VCAM1, YAP1
